Paper: PMC10099436
Gene lists read by software from the paper's tables and supplementary files (Rummagene). Names were converted to human gene symbols, whatever the organism studied; row order is not kept.

Column: ao3c00696.nxml--gene_name
Caption: production, negative regulation of myelination, smooth muscle cell apoptotic process, and synapse organization; see **Table 2**  Top Significant m6a-SNPs with Their Corresponding Differentially Expressed GenesMS4A4ASTON2ZNF165ZNF320TMEM132EPUM1
Genes (6): MS4A4A PUM1 STON2 TMEM132E ZNF165 ZNF320
